Paper: PMC7000633
Gene lists read by software from the paper's tables and supplementary files (Rummagene). Names were converted to human gene symbols, whatever the organism studied; row order is not kept.

Column: 12088_2019_Article_847.nxml--Gene_name
Caption: as TNF, Toll-like receptor, T cell receptor, NF-kappa B, and chemokine-mediated signaling pathway (Fig. **1**)  Top hub proteins in the PPI network based on interaction degreeIL6FOSMYCPTGS2MAP2K1EGR1CCL2NFKBIAATF3DUSP1
Genes (10): ATF3, CCL2, DUSP1, EGR1, FOS, IL6, MAP2K1, MYC, NFKBIA, PTGS2
